Paper: PMC12528426
Source: Rummagene, which extracts columns of genes from supplementary tables. Genes are given as human symbols even where the study used another organism, and not in the table's order.

Column: 41698_2025_1145_MOESM2_ESM.xlsx-Supplementary_Table_S4-Suppl_Table_S4_Genes_significantly_up-_or_downregulated_in_all_pairwise_comparisons_of_PPGL_sample_264_versus_every_other_sample
Genes (44): ANK3, ARHGAP36, ASCL1, ATP5IF1, BEX2, CADM2, CARTPT, CDHR1, CHGA, CHGB, CHRNB4, CNTNAP2, DDX24, EGR4, FAM114A1, GDPD5, HOXA9, HSP90AB1, HSPB8, HTATSF1, IDH3G, LRRC4C, MEST, MFAP2, MICOS10, PARK7, PEBP1, PEG10, PFKP, PGD, PHOX2A, PPFIBP1, PPP1R17, PTGER4, PUM1, QPCT, RGS16, SYT1, TAFA3, TERF2IP, TFDP2, TUBB3, UFD1, YWHAE

Column: 41698_2025_1145_MOESM2_ESM.xlsx-Supplementary_Table_S6-Suppl_Table_S6_Top_50_differentially_expressed_genes_per_cluster_across_all_cells_defined_in_Fig_6A
Genes (603): A2M, ABCA5, ABCC3, ABCC9, ABLIM1, ACADVL, ACAP1, ACLY, ACSL1, ACTA2, ACTN1, ADAM23, ADAM28, ADAP2, ADGRE5, ADGRV1, ADORA2A, AEBP1, AHI1, AKR1B1, ALAS1, ALCAM, ALDH3A2, AMPD2, AMY2B, ANK3, ANKRD10, ANXA1, AOAH, AOPEP, AP1G2, AP1S2, AP2A2, AP2M1, APLP1, AQP1, ARC, ARG2, ARHGAP15, ARHGAP24, ARHGAP29, ARHGAP36, ARHGAP9, ARHGDIB, ARHGEF1, ARRDC3, ASH2L, ATP5F1B, ATP5F1E, ATP5MC3, ATP5MG, ATP5MK, BAIAP3, BANP, BEX1, BEX2, BHLHE40, BRD8, BSCL2, BTG2, BTN3A1, BTN3A2, C1orf226, C3, CA2, CACNA1A, CACNA1C, CADM1, CADPS, CALCRL, CALD1, CALM1, CALM2, CALY, CAMK2B, CARTPT, CCDC102B, CCDC136, CCL2, CCL3, CCL3L3, CCL4, CCL4L2, CCN1, CCN2, CCN3, CCND1, CCNL2, CD14, CD163, CD163L1, CD53, CD55, CD63, CD74, CD83, CD9, CDH19, CDH23, CDK10, CELF2, CHGA, CHGB, CHLSN, CHRNA7, CKB, CLCNKA, CLEC2D, CLEC7A, CLK1, CLU, CNN3, CNTNAP3B, COL12A1, COL16A1, COL18A1, COL1A1, COL1A2, COL20A1, COL22A1, COL27A1, COL3A1, COL4A1, COL4A2, COL4A5, COL5A1, COL6A1, COL6A2, COL6A3, COL7A1, COX4I2, COX6A1, COX6B1, COX6C, COX7A1, COX7A2, COX7C, COX8A, COXFA4L2, CREB5, CRYAB, CSF2RA, CSF3R, CTNNAL1, CTSB, CTSD, CTSL, CXCR4, CYB561, CYB5A, CYB5B, CYCS, CYP11B1, CYP17A1, CYP21A2, CYSTM1, DAB2, DBH, DCN, DDC, DENND2D, DEPP1, DGKA, DGKB, DIABLO, DKK3, DLK1, DMTN, DOCK6, DOCK8, DUSP1, DUSP2, DYNLL1, ECHDC2, ECM1, EEF1B2, EEF1G, EFHC1, EGFL7, EGFL8, EGFLAM, EGLN3, EGR1, EGR2, EGR4, ELN, EML4, EMP1, ENG, ENOSF1, EPS8, EPS8L2, ERBB3, ERN1, ERV3-1, EVL, FABP4, FAIM2, FAM153A, FAM20A, FBN1, FCER1G, FCGR1A, FCGR2A, FCGRT, FERMT3, FEZ1, FGD2, FGF19, FGF4, FHOD3, FIGN, FLNA, FN1, FOS, FRMD4A, FSTL1, FSTL3, FTH1, FYB1, FYN, GABARAP, GABRE, GAL, GDPD5, GLCCI1, GLUL, GOLGA8A, GPX3, GRAMD1B, GRB10, GRIA2, GRIA4, GRIK2, GSE1, GSN, GSTA4, GSTP1, H2AZ1, H3-3B, HBA2, HBB, HCLS1, HDAC9, HIF1A, HINT1, HLA-B, HLA-C, HLA-DMA, HLA-DMB, HLA-DPA1, HLA-DPB1, HLA-DQB1, HLA-DRA, HLA-DRB1, HLA-E, HLA-F, HSD3B2, HSF4, HSPA5, HSPD1, HSPE1, HSPG2, HTATSF1, HYDIN, ID1, ID3, IFI16, IFI27, IFI30, IFI44, IFI6, IFITM2, IFITM3, IGF2, IGFBP4, IGFBP7, IGSF1, IL11RA, IL1RAP, IL7R, INPP5D, INS, INSR, IRF9, ISCU, ITGA1, ITGAX, IVNS1ABP, JAG1, JAK1, JUNB, KAT2A, KCNK9, KCNQ2, KIF1A, KIF21A, KLF6, KRT19, LAIR1, LAMA4, LAMA5, LAMB2, LAYN, LCP1, LCP2, LDB2, LDHA, LGALS1, LGMN, LIMA1, LMO1, LMO3, LOXL3, LPAR6, LSP1, LUM, MAPK10, MAT2A, MATCAP1, MBNL1, MBOAT1, MCAM, MCOLN3, MDH1, MEF2C, MEST, MFGE8, MGP, MGST1, MICAL2, MICALL2, MKNK1, MLLT6, MLPH, MOXD1, MRPL33, MS4A6A, MS4A7, MSR1, MT2A, MX1, MYEF2, N4BP2L2, NABP1, NADSYN1, NAMPT, NBPF1, NCKAP1L, NDRG1, NDRG2, NDRG4, NDUFA1, NDUFB9, NFKBID, NLRC5, NMUR2, NNMT, NOL3, NOS1AP, NOTCH2, NOTCH4, NPIPA9, NPL, NPY, NR4A2, NRCAM, NRP2, NRXN1, NT5DC2, NUCB2, NXF3, OBSL1, OGT, PAM, PARK7, PARVG, PCDH9, PCOLCE, PCSK2, PCSK6, PDGFRB, PDIA3, PDLIM3, PEBP1, PECAM1, PEG10, PENK, PFKP, PHF10, PHLDB1, PHPT1, PIGQ, PIGT, PKD1, PLAT, PLAU, PLAUR, PLCB4, PLCD4, PLEKHG2, PLK2, PLPP1, PLPP3, PLVAP, PLXDC1, PLXNB1, PLXND1, PNMT, POLR2J3, PON2, PPFIA4, PPP1R17, PRDX2, PRKCH, PRNP, PRPH, PRSS3, PRUNE2, PSMB4, PSME1, PTGS1, PTP4A3, PTPRB, PTPRC, PTPRN, PTPRZ1, PWWP2A, RALYL, RAMP1, RAMP2, RAN, RARRES2, RASA4, RASSF4, RBBP7, RCAN1, REC8, RESF1, RET, RGCC, RGL2, RGS1, RGS16, RGS2, RGS4, RHOB, RHOBTB3, RIC3, RNASE1, RNF149, RNF166, RNPC3, RPL15, RPL24, RPL29, RPL31, RPL34, RPL35, RPL36A, RPS12, RPS13, RPS23, RPS3A, RPS5, RPSA, S100A11, S100A4, S100A6, SAT1, SCARB1, SCG2, SCG5, SCPEP1, SEC11C, SEC14L1, SEC31B, SELENOK, SELENOM, SERPINE2, SGIP1, SGK1, SGPL1, SHC1, SHC2, SHTN1, SLA, SLC18A1, SLC18A2, SLC1A3, SLC23A2, SLC25A27, SLC25A5, SLC29A4, SLC38A11, SLC6A2, SLCO2B1, SLCO4A1, SLIT3, SMIM3, SNAP25, SNRPN, SNTG1, SOAT1, SOBP, SOCS2, SOD1, SORBS1, SORBS2, SP100, SPARC, SPARCL1, SPDYE2, SPINT2, SPOCK1, SPOCK3, SPRY1, SPTBN1, SRGN, SRSF11, ST3GAL5, ST3GAL6, STAB1, STAR, STARD13, STAT4, STK4, STMN1, STMN2, STRA6, SYNE2, SYT1, TAF7, TAGLN, TAGLN2, TAGLN3, TARDBP, TBC1D4, TCIM, TENT5A, TERF2IP, TFAP2C, TFPI2, TG, TGFBI, TH, THBS1, THBS4, THEMIS2, TIAM1, TIMP1, TIMP3, TMA7, TMC6, TMEM130, TMEM176A, TMEM176B, TMEM45A, TMEM59L, TMOD1, TMSB4X, TMT1A, TMTC4, TNFAIP2, TNFRSF25, TOB1, TPM1, TPM2, TRIM22, TRMT112, TUBA1A, TUBA1B, TUBB, TUBB3, TUG1, TYMP, TYROBP, UACA, UBB, UCHL1, UNC80, UPK3BL1, UPK3BL2, UQCR11, UQCRB, UQCRQ, VEGFA, VGF, VIM, VIP, VMP1, VPS13C, VWA5B2, VWF, WHR1, WHRN, WIPF1, WSB1, ZEB2, ZFP36, ZFP36L2, ZNF117, ZNF395

Column: 41698_2025_1145_MOESM2_ESM.xlsx-Supplementary_Table_S7-Suppl_Table_S7_Top_50_differentially_expressed_genes_per_cluster_in_the_tumor_microenvironment_TME
Genes (389): A2M, ABCC3, ACADVL, ACAP1, ACSL1, ACTA2, ADAM23, ADAM28, ADAP2, ADCY4, ADGRV1, AEBP1, AKAP6, AKR1B1, ALAS1, ALDH1A1, ALDH3A2, ALKAL2, ANK3, ANKRD10, ANXA1, AOAH, AP1S2, AQP7, ARHGAP24, ARHGAP36, ARHGAP9, ARHGEF1, ARRDC3, ASH2L, ATP1B1, ATP1B3, ATP5F1B, ATP5MG, ATP5MK, BGN, BSCL2, BTG2, BTN3A1, C1QB, C2CD2, C3, C7, CA2, CACNA1A, CADM1, CALCRL, CALD1, CALM1, CCDC102B, CCL2, CCL3, CCL3L3, CCL4, CCL4L2, CCL5, CCN1, CCN2, CCN3, CD14, CD163, CD2, CD247, CD34, CD3D, CD46, CD53, CD55, CD74, CD96, CDH19, CHGB, CHRNA7, CIITA, CIMIP2B, CLEC2D, CLEC7A, CLU, CNN3, COL12A1, COL16A1, COL1A1, COL1A2, COL20A1, COL28A1, COL3A1, COL4A1, COL4A2, COL4A3, COL6A1, COL6A2, COL6A3, COL9A3, CORO1A, COX7C, COX8A, CREB5, CRISPLD2, CRYAB, CTSB, CTSL, CXCR4, CYB5B, CYP11A1, CYP11B1, CYP17A1, CYP21A2, DAB2, DCN, DENND2D, DENND4B, DGKA, DHCR24, DKK3, DLC1, DOCK6, DOCK8, DST, DUSP1, EBF1, ECHDC2, EEF1B2, EGFL7, EGFL8, EGR1, EGR2, EMCN, EMP1, ENG, EPS8, ERBB3, ERV3-1, ESAM, EVL, F3, FAM20A, FAT1, FCER1G, FCGR1A, FCGR2A, FCGRT, FDX1, FDXR, FGD2, FLNA, FLT1, FN1, FOS, FOSB, FRMD4A, FSTL3, FTH1, FYN, GABRE, GLIS3, GLUL, GPM6B, GPNMB, GPR171, GPX1, GRAMD1B, GRB10, GRB14, GRIK2, GRM7, GSN, GSTA4, GZMH, HBA2, HBB, HCLS1, HERPUD1, HIF1A, HLA-A, HLA-B, HLA-C, HLA-DMA, HLA-DMB, HLA-DPA1, HLA-DPB1, HLA-DQA1, HLA-DQB1, HLA-DRA, HLA-DRB1, HLA-DRB5, HLA-E, HLA-F, HMCN1, HSD3B2, HSPA12A, HSPD1, HSPE1, HSPG2, HYDIN, ID1, ID3, IFI27, IFI30, IFI44L, IFI6, IFITM3, IGFBP4, IGFBP7, IGSF1, IKZF1, IL1RAP, IL2RG, IL7R, INSC, INSR, ISYNA1, ITGA1, ITGA7, ITGAL, ITGAX, ITGB4, ITK, JAG1, KDR, KLF6, KLRK1, LAIR1, LAMA5, LAMB2, LCK, LCP1, LDB2, LDLRAD2, LGI4, LGMN, LILRB4, LIMA1, LMNA, LPAR6, LTBP1, LTBP4, LUM, MAP4K1, MAPK10, MAT2A, MBNL1, MCAM, MCF2L, MCOLN3, MERTK, MFGE8, MGP, MGST1, MICAL2, MIPOL1, MKNK1, MPP1, MPZL2, MS4A6A, MS4A7, MSR1, MT2A, MYT1L, NABP1, NAGK, NAIP, NAMPT, NCF4, NDRG1, NEBL, NFKBID, NLRC5, NOSTRIN, NOTCH4, NPL, NPY, NR4A1, NRXN1, NXF3, OGT, PARVG, PCSK5, PDGFRB, PDLIM3, PDLIM7, PECAM1, PENK, PHF10, PHLDB1, PLAT, PLAUR, PLK2, PLPP1, PLPP3, PLSCR1, PLVAP, PLXDC1, PMEPA1, PNMT, PODXL, PON2, PPFIBP1, PRIMA1, PTP4A1, PTPRB, PTPRC, PTPRZ1, PYHIN1, RAMP1, RAMP2, RAMP3, RBBP7, RBL2, RCAN1, RESF1, RGS1, RGS16, RGS2, RHOB, RNASET2, RNF149, RNF166, S100B, SARAF, SAT1, SCARB1, SCG2, SCG5, SEMA3C, SGK1, SIGLEC1, SLC1A2, SLC1A3, SLC23A2, SLC47A1, SLCO2A1, SLCO2B1, SOAT1, SORBS1, SORBS2, SOX10, SOX6, SPARC, SPARCL1, SPP1, SPRY1, SPTBN1, SRGN, SSR4, STAB1, STAR, STARD13, STAT4, STK4, STMN2, SYNE2, TAGLN, TBX3, TC2N, TCF4, TGFBI, TH, THBS1, THBS4, THEMIS2, TIMP1, TIMP3, TLR2, TMA7, TMC8, TMEM176B, TMEM71, TNFAIP2, TNFRSF12A, TOB1, TPD52L1, TPM1, TRAF3IP3, TRIM22, TSC22D1, TSPAN11, TXNIP, TYMP, TYROBP, UACA, UCHL1, VIM, VMP1, VWF, WHR1, WSB1, ZAP70, ZFP36, ZNF117
